Paper: PMC10680294
Source: Rummagene, which extracts columns of genes from supplementary tables. Genes are given as human symbols even where the study used another organism, and not in the table's order.

Column: 13059_2023_3111_MOESM2_ESM.xlsx-Table_S7-Table_S7_The_gene_expression_level_of_transcription_factors_with_motifs_perturbed_by_cell_type-specific_sc-eQTLs
Caption: cell types from the two modalities are labeled with the same colors. n = 19**2**  Additional file 2: Table S1. The donor retina sample information. Table S2. The cell number per cell type per donor from snRNA-seq and snATAC-seq. Table S3. snATAC-seq OCR list. Table S4. The summary statistics of sc-eQTL with gene level FDR < 0.1 per cell type. Table S5. The effect size of sc-eQTL in significant retinal cell types. Table S6. The distance between eGene TSS and sc-eQTL in significant retinal cell types. Table S7. The gene expression level of transcription factors with motifs perturbed by cell type-specific sc-eQTLs. Table S8. The summary statistics of sc-caQTL with genome level FDR < 0.1 per cell type. Table S9. The effect size of sc-caQTL in significant retinal cell types. Table S10. The gene expression level of transcription factors with motifs perturbed by cell type-specific sc-caQTLs. Table S11. The master and dependent regions of sc-caQTLs across retinal cell types. Table S12. The regulatory activities of sequences tested with MPRAs. Table S13. The fine-mapped GWAS variants with PIP >0.1 and overlapped with sc-QTL and/or sc-ASCA. Table S14. The target genes of the prioritized GWAS variants with PIP >0.1 and overlapped with sc-QTL and/or sc-ASCA
Genes (202): HEY2, SOX5, NFYC, FOXJ3, NR4A3, NFIC, VSX2, TEAD1, CBX5, THRB, RXRG, POU2F1, KLF6, RBPJ, RREB1, SMAD3, RORA, MEF2A, HMX1, PBX1, SMC3, OTX2, TFAP2A, MYEF2, YY1, ESRRG, JUND, ARNT2, ZBTB16, CREB1, NR1D1, NFIA, GLI3, FOXO3, SOX4, KLF7, CBFB, KLF12, NR3C1, MGA, SOX2, MZF1, SREBF1, ZNF652, KLF3, HMBOX1, BCLAF1, CUX1, ZFHX3, BPTF, STAT5B, SCRT1, JUN, BCL6, MEF2D, NFIX, CCDC6, NR2F6, CLOCK, TEAD3, NR2E1, NR2C2, PTEN, PPARGC1A, PPARA, JDP2, BCL11A, TFAP2C, ARNT, PBX3, RARB, ZBTB4, POU2F2, ONECUT1, RFX7, HSF1, TCF7L2, ATF6, USF2, PLAG1, CREM, MBD2, TEF, HIF1A, IKZF2, ATF4, EP300, TBX2, NR4A1, SMARCB1, AHR, ZBTB18, E2F3, HSF2, GRHL1, ETV5, EPAS1, MECP2, MECOM, FOXK1, TFAP2B, NPAS2, GLIS3, ESR2, DBP, ETV6, HDX, LHX1, HERPUD1, SOX9, ARHGEF12, HBP1, MEIS1, CEBPZ, NRL, NFE2L2, MAFF, MEF2C, PAX6, BBX, GTF2I, MXI1, HIVEP1, ELF2, MEIS2, BHLHE40, ZNF589, MITF, NFIB, STAT3, HLF, BMAL1, SREBF2, ID4, FOXO1, NR2C1, BHLHE41, HIVEP2, NFKB1, BACH1, SOX8, CCNT2, FUBP1, ATF5, ENO1, PURA, NR6A1, CUX2, ZNF148, BACH2, RAD21, SP3, ATF2, KLF13, TFAP2E, ZBTB7A, CPEB1, CRX, NFAT5, MEIS3, TCF4, SP4, MAX, CEBPD, ESRRB, ONECUT2, ZNF423, HMGN3, HLTF, TCF12, NFATC3, SIN3A, PKNOX2, ZFX, IRF2, JUNB, NR3C2, ONECUT3, FOXP1, RFX3, EBF1, ARID5B, LHX2, THRA, DDIT3, YBX1, PROX1, HES5, CHD2, ESR1, TAF1, SMARCC2, FOXP2, NRF1, FOS, TFCP2, SMAD2, ZEB1, SIX3, POU6F2, CTCF, SMARCC1

Column: 13059_2023_3111_MOESM2_ESM.xlsx-Table_S10-Table_S10_The_gene_expression_level_of_transcription_factors_with_motifs_perturbed_by_cell_type-specific_sc-caQTLs
Genes (209): BCL11A, HEY2, BPTF, FOXK1, STAT3, GRHL1, HMBOX1, ZNF148, ZEB1, CUX2, KLF3, ARNT2, NPAS2, CCDC6, NFIA, ENO1, CCNT2, MEF2D, ZNF652, SMAD3, GTF2I, THRA, TEAD1, OTX2, ZFHX3, NR2E1, ESR1, NFIB, GLI3, STAT5B, ZBTB16, MAFF, NRF1, ETV6, HBP1, MECP2, POU6F2, SOX2, HMX1, RARB, ZNF589, HSF2, YY1, BACH2, RORA, ARHGEF12, MITF, CEBPD, MEF2A, USF2, CBX5, JUND, PAX6, NR3C2, MXI1, MAX, JUNB, THRB, ATF5, YBX1, ONECUT1, BACH1, CRX, PURA, CREB5, CHD2, SOX4, GLIS3, ESRRB, POU2F1, SP4, HIF1A, TFAP2B, SOX8, SOX9, NFATC3, ZFX, ATF4, MYEF2, NFIX, PBX3, SMC3, BCLAF1, NR2C2, RFX3, ONECUT3, PBX1, RAX, NR1D1, NFAT5, ZBTB18, ESRRG, FOXO1, ARNT, E2F3, SP3, SOX5, KLF7, RXRG, TFAP2E, DBP, CLOCK, LHX2, ESR2, ZBTB7A, KLF12, VSX2, MEF2C, CUX1, BHLHE41, IKZF2, FUBP1, CREB1, PPARGC1A, ZNF423, TEF, RBPJ, NR2F6, HES5, ATF2, MBD2, MEIS3, PPARD, CBFB, CREM, NR2C1, FOS, FOXP1, PKNOX2, HLTF, HMGN3, NFE2L2, EP300, TFAP2A, PTEN, ETV5, BHLHE40, ONECUT2, HSF1, MECOM, PPARA, KLF6, FOXP2, FOXO3, RAD21, CEBPZ, VAX2, TAF1, TFAP2C, EPAS1, FOXJ3, SREBF2, PROX1, NR4A1, TCF4, SMARCC1, CTCF, HLF, NR3C1, TEAD3, BCL6, TCF7L2, NR4A3, MEIS1, BBX, NFIC, ATF6, JUN, NFKB1, PLAG1, MEIS2, RREB1, TBX2, ID4, POU2F2, ZBTB4, ISL1, HERPUD1, KLF13, HIVEP1, SMAD2, VSX1, IRF2, HDX, LHX4, SIN3A, SIX3, BMAL1, ELF2, JDP2, CPEB1, DDIT3, AHR, MZF1, ZBTB7C, HES1, TCF12, SREBF1, SMARCC2, SCRT1, ARID5B, NRL, NFYC, NR6A1, EBF1, RFX7, TFCP2, HIVEP2, MGA

Column: 13059_2023_3111_MOESM2_ESM.xlsx-Table_S14-Unnamed_2
Genes (21): KCNA4, RRP1B, CCDC32, GPC6, MSANTD4, SLC6A1, DYSF, PNPT1, PLEKHA7, OTX2, EFEMP1, LBH, SEPTIN4, RASGRF1, PTPRB, PROX1, EBF1, PTPRR, TRAF1, ZNF638, STYX
